Paper: PMC12016934 (part 4 of 4)
Source: Rummagene, which extracts columns of genes from supplementary tables. Genes are given as human symbols even where the study used another organism, and not in the table's order.

Column: jciinsight-10-179875-s233.xlsx-Supp_Table_6-Supplemental_Table_6_List_of_the_221_genes_downstream_on_NFE2L2_in_the_JDM_subgroup_analysis
Genes (221): ABCC1, ACSS2, ACTG1, AGPAT3, AHR, ALAS1, ALDOA, ANKRD17, APOA4, ARF1, ARHGAP5, ARID5B, ATF4, ATF6, ATF7, ATG7, ATP1A1, B4GALNT1, BCL2L1, BNIP3, CA11, CAT, CBR1, CCNC, CCT3, CCT7, CDH1, CDKN1A, CDKN2C, CHGB, CHORDC1, CLPTM1L, COPS5, COX4I1, CREG1, CS, CTSD, CUL1, DAD1, DCTN3, DDX39B, DDX50, DDX6, DNAJB11, DNAJC3, DSTN, DYNLL1, EIF2AK3, EIF2S1, EIF3C, EIF3E, EIF3G, EIF4G2, EPB41, EPHX1, ERP29, FASN, FKBP5, FOXO3, FTH1, FTL, G6PD, GBE1, GFAP, GLS, GLUD1, GNAI2, GNAQ, GPX1, GPX3, GPX4, GSK3B, GSPT1, GSTP1, HAX1, HERPUD1, HM13, HMGCS1, HSF1, HSP90AA1, HSP90AB1, HSP90B1, HSPA9, HTATIP2, IDE, IFRD1, IGF2R, IKBKG, IL13, IL6ST, KEAP1, KIFC2, L1CAM, LAMP1, LAMP2, LARP7, LGALS8, LMNA, MACROH2A1, MAFF, MAFG, MAP1LC3A, MAP1LC3B, MCFD2, ME1, MGST3, MITF, MLF2, MMP14, MOGS, MORF4L2, MRPS18B, MSMO1, MST1R, MYH10, NARS1, NBR1, NCF2, NCKAP1, NDST1, NFE2L1, NFE2L2, NFE2L3, NIPBL, NOS2, NR0B2, NSMF, NUCB2, OAT, OGT, PAFAH1B1, PBRM1, PCBP1, PDIA3, PDIA4, PDIA6, PFN2, PGD, PHGDH, PIK3R1, PITX2, PLIN2, PMVK, POMP, PPIB, PREP, PSAT1, PSMA4, PSMA5, PSMA7, PSMB1, PSMB2, PSMB3, PSMB4, PSMB5, PSMB6, PSMC1, PSMC3, PSMD1, PSMD11, PSMD12, PSMD14, PSMD3, PSMD4, PSMD5, PSMD7, PTGS2, PTPN1, PURB, RACK1, RAN, RARS1, RBBP7, RBM6, RELN, RPL18, RPLP0, RPS16, RSF1, SAT1, SCD, SEC23A, SEC61A1, SERINC3, SHC1, SHMT2, SLC2A1, SLC30A4, SLC38A1, SLC38A3, SLC7A8, SOD1, SOD2, SQSTM1, SREBF1, SRXN1, STIP1, SYP, TALDO1, TEAD1, TFAM, TGFB1, TIMP3, TMED2, TOLLIP, TOP1, TPI1, TXN, TXNRD1, UBA2, UBB, UBC, UBE2K, USO1, USP14, VCP, VSNL1, WDR73, XBP1, XRN2, ZFC3H1

Column: jciinsight-10-179875-s233.xlsx-Supp_Table_8-Supplemental_Table_8_Lists_of_genes_used_for_transcriptional_signature_scores
Genes (19): EIF2AK2, IFI16, IFI27, IFI44, IFIH1, IFIT5, IRF9, ISG15, NMI, OAS3, PARP12, PARP14, PARP9, PHF11, PLSCR1, SP100, STAT1, TNFSF10, ZNFX1

Column: jciinsight-10-179875-s233.xlsx-Supp_Table_8-Unnamed_3
Genes (40): APP, ATP1B3, ATP5F1A, ATP5F1B, ATP5F1C, ATP5PD, ATP5PO, ATPAF1, CAPN2, CAPNS1, COX17, COX5A, COX6B1, COX7B, CREB1, CREBBP, CYB5A, CYB5B, GSTK1, MDM2, NDUFA1, NDUFA12, NDUFA6, NDUFAB1, NDUFB2, NDUFB9, NDUFS2, NDUFS6, OGDH, OPA1, PIK3R1, PRDX6, PRKAG1, PRKAR1A, RHOT1, SDHB, SOD1, SOD2, UQCRC2, UQCRQ

Column: jciinsight-10-179875-s233.xlsx-Supp_Table_8-Unnamed_6
Genes (87): AKT1, AKT2, AKT3, ANGPT2, APC, ARHGAP1, AXIN1, BIRC5, BRAF, CRK, CTNNB1, DLK1, DLL4, DVL1, EFNB2, EPHA1, ETS1, F2R, F3, FGF1, FGFR1, FOS, GRB2, GSK3B, HIF1A, HRAS, HSPB1, JAG1, JAK1, JUN, KDR, MAP2K1, MAP2K2, MAP2K4, MAP2K7, MAP3K1, MAPK1, MAPK14, MAPK3, MAPK8, MAPKAPK2, NCK1, NOS3, NOTCH1, NOTCH2, NOTCH4, NRAS, PDGFA, PDGFB, PDGFRB, PIK3C2A, PIK3C3, PIK3CA, PIK3CB, PIK3CD, PIK3R1, PLA2G4A, PLCG1, PLD1, PLD2, PRKCA, PRKCB, PRKCD, PRKCG, PRKCZ, PRKD1, PTK2, PXN, RAF1, RASA1, RBPJ, RHOA, RHOB, RHOC, SHC1, SOS1, SPHK1, SRC, STAT1, STAT3, TCF7, TCF7L2, TEK, VEGFA, WNT1, WNT10B, WNT7A

Column: jciinsight-10-179875-s233.xlsx-Supp_Table_8-Unnamed_9
Genes (84): AGER, APOB, APP, B2M, BCL2L1, C3, CASP1, CASP8, CAT, CD14, CD19, CD4, CD44, CDC42, CEACAM3, CHGA, CREB1, CRP, CST3, CTNNB1, CTSB, CTSD, CXCL1, CYBB, EP300, F2, FOS, GLB1, HLA-A, HP, HRAS, HSP90AA1, HSPA4, IL1B, ITGAM, ITGB2, JUN, KRAS, LCN2, LGALS3, LYZ, MAP2K1, MAP2K7, MAPK1, MAPK14, MAPK3, MAPK8, MME, MMP9, MPO, MUC1, MUC16, MUC5AC, MYD88, NFKB1, NFKBIA, NLRP3, NOS1, NOS2, NOS3, NRAS, PIK3CA, PLAU, PLCG1, PRKCD, PROS1, PTK2, PTPRC, RAC1, RAF1, RETN, RHOA, ROCK1, RPS6KB1, S100B, SERPINA1, SERPINA3, SRC, SYK, TLR2, TLR3, TLR4, TTR, TXN

Column: jciinsight-10-179875-s233.xlsx-Supp_Table_8-Unnamed_12
Genes (71): ACSS2, ARHGAP5, ATF4, ATF6, ATG7, ATP1A1, BNIP3, CDH1, COX4I1, CUL1, DNAJB11, DNAJC3, EIF2AK3, FASN, FOXO3, G6PD, GLS, GLUD1, GPX1, GPX3, GPX4, GSK3B, GSTP1, HSF1, HSP90AA1, HSP90AB1, HSP90B1, HSPA9, IGF2R, LAMP1, LAMP2, MAP1LC3A, MAP1LC3B, MGST3, NFE2L2, PDIA6, PIK3R1, PSMA4, PSMA5, PSMA7, PSMB1, PSMB2, PSMB3, PSMB4, PSMB5, PSMB6, PSMC1, PSMC3, PSMD1, PSMD11, PSMD12, PSMD14, PSMD3, PSMD4, PSMD5, PSMD7, SCD, SLC2A1, SOD1, SOD2, SQSTM1, SREBF1, TFAM, TGFB1, UBB, UBC, UBE2K, USO1, USP14, VCP, XBP1
